Paper: PMC6864971
Gene lists read by software from the paper's tables and supplementary files (Rummagene). Names were converted to human gene symbols, whatever the organism studied; row order is not kept.

Column: ol-18-06-6033.nxml--Gene
Caption: including IL6, notch receptor 1 (NOTCH1), matrix metallopeptidase 9 (MMP9), IL10, IL1B and CREB1 (**Table V**)  Top 20 hub genes with the highest degree of connectivity, and validation of the hub genes in The Cancer Genome Atlas databaseAKT1SRCEGFTNFIL6NOTCH1IL8MMP9IL10CASP3IL1BCSF2PTENERBB2CDKN2ACD34JAK2IFNGKRASCREB1
Genes (20): IL10, CASP3, NOTCH1, CD34, SRC, CSF2, IL1B, IFNG, TNF, CXCL8, IL6, AKT1, CDKN2A, PTEN, MMP9, ERBB2, KRAS, EGF, JAK2, CREB1
